Source: Rummagene, which extracts columns of genes from supplementary tables. Genes are given as human symbols even where the study used another organism, and not in the table's order.

Genes (7): DCAF11 OR2F2 RAB11B RASSF1 SPRING1 SUPV3L1 TGFBRAP1
Column: mmc3.xlsx-Gene_Overlap_Across_Studies-Unnamed_524

Genes (7): ACACA ATP2A3 LAMP3 MRPS28 NLRX1 PFKL TUSC2
Column: mmc3.xlsx-Gene_Overlap_Across_Studies-Unnamed_525

Genes (7): CSNK2A1 FHIP2A HKDC1 MRPL42 NUBPL RNF25 TOMM34
Column: mmc3.xlsx-Gene_Overlap_Across_Studies-Unnamed_526

Genes (7): HMGA2 MXRA8 NRDC OXSM PCYT1B QSOX1 SCYL1
Column: mmc3.xlsx-Gene_Overlap_Across_Studies-Unnamed_527

Genes (7): ALDH3A2 ARID4A CHUK DNTTIP1 PGM1 PTPMT1 TTC39A
Column: mmc3.xlsx-Gene_Overlap_Across_Studies-Unnamed_528

Genes (7): BCAT1 DCAKD MICU2 SF3A3 THUMPD3 TMEM256 ZNRF2
Column: mmc3.xlsx-Gene_Overlap_Across_Studies-Unnamed_529

Genes (7): ACYP1 ATP5F1D COQ8A DDX1 IQGAP3 LNPK SYTL3
Column: mmc3.xlsx-Gene_Overlap_Across_Studies-Unnamed_530

Genes (7): EIF3D MDM4 MTM1 PCDHB3 PDP2 PTGR1 TMED5
Column: mmc3.xlsx-Gene_Overlap_Across_Studies-Unnamed_531

Genes (7): BCLAF3 CDK19 CMAS IMPACT KIF2A NDUFAF1 PTMA
Column: mmc3.xlsx-Gene_Overlap_Across_Studies-Unnamed_532

Genes (7): CAT CTCFL GARS1 GDAP2 MYH9 RABEP2 STAT6
Column: mmc3.xlsx-Gene_Overlap_Across_Studies-Unnamed_533

Genes (7): CDK18 DCAF8 NAGA NUDT21 SMG1 XPO1 ZNF69
Column: mmc3.xlsx-Gene_Overlap_Across_Studies-Unnamed_534

Genes (7): AGTRAP CD55 RRP1 SLC43A2 SRFBP1 TIMCC TMUB1
Column: mmc3.xlsx-Gene_Overlap_Across_Studies-Unnamed_535

Genes (7): DTWD2 ECHDC3 ITGA2 MAPK7 PAXIP1 PDXK SRP9
Column: mmc3.xlsx-Gene_Overlap_Across_Studies-Unnamed_536

Genes (7): CASKIN2 KCTD12 KIAA1328 LGALS8 NUDT19 RRP1B SEMA6A
Column: mmc3.xlsx-Gene_Overlap_Across_Studies-Unnamed_537

Genes (7): BCCIP CALCOCO2 CDCA7 GMPPA NR2F1 OXA1L SLC34A2
Column: mmc3.xlsx-Gene_Overlap_Across_Studies-Unnamed_538

Genes (7): FNBP1 GFOD1 NEURL1B RELA SPTLC1 SRSF8 UBE2G1
Column: mmc3.xlsx-Gene_Overlap_Across_Studies-Unnamed_539

Genes (7): AFG2A HACE1 HNRNPM LPGAT1 MICU2 TECPR1 TOP1
Column: mmc3.xlsx-Gene_Overlap_Across_Studies-Unnamed_540

Genes (7): BRMS1 ENOPH1 OSBPL11 PEAK1 RPAP1 SNRPD2 TSC22D3
Column: mmc3.xlsx-Gene_Overlap_Across_Studies-Unnamed_541

Genes (7): AIFM1 CDKL5 CXCL17 FRK PRPSAP2 SORD STK38L
Column: mmc3.xlsx-Gene_Overlap_Across_Studies-Unnamed_542

Genes (7): ABCC1 ARFRP1 CEP68 INTS2 PRMT3 YARS1 ZBTB17
Column: mmc3.xlsx-Gene_Overlap_Across_Studies-Unnamed_543

Genes (7): AFDN ARRDC1 GEMIN4 MBIP SCML1 UFSP2 UTP14A
Column: mmc3.xlsx-Gene_Overlap_Across_Studies-Unnamed_544

Genes (7): B4GAT1 CRYBG1 FBXO22 NDUFA7 PHYH RPP25 ZBTB4
Column: mmc3.xlsx-Gene_Overlap_Across_Studies-Unnamed_545

Genes (7): ATXN7L3B ISOC2 LIN52 NHS SHMT1 TMEM167A TRIM21
Column: mmc3.xlsx-Gene_Overlap_Across_Studies-Unnamed_546

Genes (7): ABHD12 CEPT1 SAMD4A SEC31A SKI WDR4 ZNF8
Column: mmc3.xlsx-Gene_Overlap_Across_Studies-Unnamed_547

Genes (7): C11orf68 EMC10 MYNN PDE1C PNPO QSOX2 RBBP5
Column: mmc3.xlsx-Gene_Overlap_Across_Studies-Unnamed_548

Genes (7): CYBRD1 DRAP1 FNTB MIPOL1 TNIP3 TP53I3 TPT1
Column: mmc3.xlsx-Gene_Overlap_Across_Studies-Unnamed_549

Genes (7): ATP5MK DNPEP FASTKD4 MDP1 RAPGEF1 WDSUB1 ZFYVE9
Column: mmc3.xlsx-Gene_Overlap_Across_Studies-Unnamed_550

Genes (7): CUL5 DDX39B FAS LRRC14 SART1 SLC6A14 SOBP
Column: mmc3.xlsx-Gene_Overlap_Across_Studies-Unnamed_551

Genes (7): ATP5MJ CRLF1 EIF1AD HERPUD2 KIT MYDGF TSN
Column: mmc3.xlsx-Gene_Overlap_Across_Studies-Unnamed_552

Genes (7): ATP5IF1 BANF1 BHLHE40 PANK4 POLR3GL RAMAC TSC1
Column: mmc3.xlsx-Gene_Overlap_Across_Studies-Unnamed_553

Genes (7): ANP32A EEPD1 PDZD11 PLEKHA5 PNPLA4 RGPD4 TOMM40L
Column: mmc3.xlsx-Gene_Overlap_Across_Studies-Unnamed_554

Genes (7): KIAA2013 KMT2E MGAT2 NOP10 SLC20A2 SYNCRIP TUBA4A
Column: mmc3.xlsx-Gene_Overlap_Across_Studies-Unnamed_555

Genes (7): IKBKB NDUFB10 SHTN1 SSBP1 ST3GAL5 TASOR YWHAQ
Column: mmc3.xlsx-Gene_Overlap_Across_Studies-Unnamed_556

Genes (7): ADGRV1 AKR1C2 ANK1 CLUH ISCA1 SEPSECS SF3B2
Column: mmc3.xlsx-Gene_Overlap_Across_Studies-Unnamed_557

Genes (7): AGK FARP2 FRMD6 PEBP1 PRRG4 PSMG2 TBC1D17
Column: mmc3.xlsx-Gene_Overlap_Across_Studies-Unnamed_558

Genes (7): BRD9 CHCHD6 PPP1R21 RIPOR3 RPP40 SYNJ2BP-COX16 TAOK1
Column: mmc3.xlsx-Gene_Overlap_Across_Studies-Unnamed_559

Genes (7): AAMDC ADGRG6 GABPA KLC2 SAV1 YIPF3 ZNF445
Column: mmc3.xlsx-Gene_Overlap_Across_Studies-Unnamed_560

Genes (7): BROX HEXB PARD6B PARN PLXNA2 TAF5L TRIM26
Column: mmc3.xlsx-Gene_Overlap_Across_Studies-Unnamed_561

Genes (7): ARL8B GPAT4 MSL3 PHAX PPP3CC RAB1B RNF114
Column: mmc3.xlsx-Gene_Overlap_Across_Studies-Unnamed_562

Genes (7): CPNE5 FLII MAPK15 NEMF TMEM209 UBAP1 ZNF552
Column: mmc3.xlsx-Gene_Overlap_Across_Studies-Unnamed_563

Genes (7): ACP1 AP1S1 ARHGAP6 ELAVL1 GPX2 TENM1 ZCRB1
Column: mmc3.xlsx-Gene_Overlap_Across_Studies-Unnamed_564

Genes (7): BTBD2 COPS4 H2AC14 PAICS SELENOO TIMM44 WWC3
Column: mmc3.xlsx-Gene_Overlap_Across_Studies-Unnamed_565

Genes (7): ANXA1 GPR107 HAX1 HILPDA MICAL1 SNX5 TAF5L
Column: mmc3.xlsx-Gene_Overlap_Across_Studies-Unnamed_566

Genes (7): C8orf33 DICER1 ETFDH LARS1 NMT1 SELENOT TBL1X
Column: mmc3.xlsx-Gene_Overlap_Across_Studies-Unnamed_567

Genes (7): ALKBH5 DGKQ ERICH1 MECOM PM20D2 TLN2 ZBTB7B
Column: mmc3.xlsx-Gene_Overlap_Across_Studies-Unnamed_568

Genes (7): ALDH1A1 ALKBH7 DHODH NUDT8 PLEKHA2 PTRHD1 RAB24
Column: mmc3.xlsx-Gene_Overlap_Across_Studies-Unnamed_569

Genes (7): AGPAT5 ATG12 C3orf38 CHKB MCM5 NSD3 UNC45A
Column: mmc3.xlsx-Gene_Overlap_Across_Studies-Unnamed_570

Genes (6): EHD4 KPNB1 PAM16 ROBO1 STK17A WASHC4
Column: mmc3.xlsx-Gene_Overlap_Across_Studies-Unnamed_571

Genes (7): GNL1 LRRK1 NRGN POMP TXNL4A VASH2 VSTM2L
Column: mmc3.xlsx-Gene_Overlap_Across_Studies-Unnamed_572

Genes (7): BAG4 CDK2AP1 MYORG NAA30 PDXK TBXAS1 TOM1
Column: mmc3.xlsx-Gene_Overlap_Across_Studies-Unnamed_573

Genes (7): CLPTM1 DNAH7 LSM14B MRPS33 RMDN1 SLC26A6 TYW5
Column: mmc3.xlsx-Gene_Overlap_Across_Studies-Unnamed_574

Genes (7): ABCF1 DENND4B FBLN5 LPCAT4 SDE2 TNPO3 VAPB
Column: mmc3.xlsx-Gene_Overlap_Across_Studies-Unnamed_575

Genes (7): CTBP1 EMC6 GAN KCTD3 MRPL11 MRTFB SHISA2
Column: mmc3.xlsx-Gene_Overlap_Across_Studies-Unnamed_576

Genes (7): ACADSB BAZ1A DPP3 NAT1 NIBAN2 SHARPIN TLK1
Column: mmc3.xlsx-Gene_Overlap_Across_Studies-Unnamed_577

Genes (7): FAM53A GSPT1 HMGN2 KIF16B MRPS21 PKD1 RSAD1
Column: mmc3.xlsx-Gene_Overlap_Across_Studies-Unnamed_578

Genes (7): LACTB2 POLR3C RPL10A RSL1D1 SLC4A10 TMEM237 TRMT10C
Column: mmc3.xlsx-Gene_Overlap_Across_Studies-Unnamed_579

Genes (7): ALG5 DHX16 MED12 NELFA RRAGC VMA22 ZNF611
Column: mmc3.xlsx-Gene_Overlap_Across_Studies-Unnamed_580

Genes (7): ATP6V1G1 IDE LGALS3BP PPP1R18 RFX3 S100A14 UBAC1
Column: mmc3.xlsx-Gene_Overlap_Across_Studies-Unnamed_581

Genes (7): ATRIP LRRCC1 NUDT7 PPA1 RAB27B VEZF1 ZNF592
Column: mmc3.xlsx-Gene_Overlap_Across_Studies-Unnamed_582

Genes (7): DUSP12 INPP5E MDC1 PEX11B RPL6 SLCO2A1 TCIM
Column: mmc3.xlsx-Gene_Overlap_Across_Studies-Unnamed_583

Genes (7): BRAP CYP11A1 DDAH2 DERL2 FLOT1 HMBOX1 RPL30
Column: mmc3.xlsx-Gene_Overlap_Across_Studies-Unnamed_584

Genes (7): DPY30 KLF5 MGST1 NPM3 RHOBTB3 SCAF4 ZNF395
Column: mmc3.xlsx-Gene_Overlap_Across_Studies-Unnamed_585

Genes (7): BMF CERT1 EIF2AK2 PRKCSH SGTB SNUPN TBC1D9B
Column: mmc3.xlsx-Gene_Overlap_Across_Studies-Unnamed_586

Genes (7): DERA ESCO2 GOLGA7 GRAMD1C SMPDL3A SUCLG2 TMLHE
Column: mmc3.xlsx-Gene_Overlap_Across_Studies-Unnamed_587

Genes (7): AARSD1 ARL6IP6 EWSR1 GALM GNPDA1 SPRY4 STRAP
Column: mmc3.xlsx-Gene_Overlap_Across_Studies-Unnamed_588

Genes (7): DRG2 ERGIC3 GRB10 MAP7 RFC3 SUMF1 TARS3
Column: mmc3.xlsx-Gene_Overlap_Across_Studies-Unnamed_589

Genes (7): ARCN1 EPS8 PBXIP1 PRDM5 TBC1D14 UBE2R2 ZNF593
Column: mmc3.xlsx-Gene_Overlap_Across_Studies-Unnamed_590

Genes (7): ATP6V1A BNIP3L CPOX HEXA PPIL2 SQSTM1 ZNF436
Column: mmc3.xlsx-Gene_Overlap_Across_Studies-Unnamed_591

Genes (7): CDCA2 FHL1 IRX5 PPP1R7 RTCB SNX8 UBE3A
Column: mmc3.xlsx-Gene_Overlap_Across_Studies-Unnamed_592

Genes (7): ACP6 DEPDC1B KCTD18 KIF6 PDCD6IP RBM14 SLC30A1
Column: mmc3.xlsx-Gene_Overlap_Across_Studies-Unnamed_593

Genes (7): CANX CAVIN2 DNAJC10 MCM9 NDUFAF6 SETD7 TXNRD2
Column: mmc3.xlsx-Gene_Overlap_Across_Studies-Unnamed_594

Genes (7): GNB1 MRPL33 MRPS18C POLB SF3B6 SLCO4A1 STAG1
Column: mmc3.xlsx-Gene_Overlap_Across_Studies-Unnamed_595

Genes (7): BICC1 BKGD GM2A MSH3 PAXX SGO2 WBP11
Column: mmc3.xlsx-Gene_Overlap_Across_Studies-Unnamed_596

Genes (7): FIBP MACO1 MAP3K1 PCBD1 SPRYD7 TSEN34 UFSP2
Column: mmc3.xlsx-Gene_Overlap_Across_Studies-Unnamed_597

Genes (7): CHM COPS8 LUC7L2 NABP2 TRAPPC13 WDR26 WDR82
Column: mmc3.xlsx-Gene_Overlap_Across_Studies-Unnamed_598

Genes (7): BCS1L HLA-B HNRNPH1 HTATIP2 IL6ST MED16 ZNG1A
Column: mmc3.xlsx-Gene_Overlap_Across_Studies-Unnamed_599

Genes (7): ECH1 HS6ST2 IMPDH1 LYAR PC PPP4R3A ZBTB34
Column: mmc3.xlsx-Gene_Overlap_Across_Studies-Unnamed_600

Genes (7): ATG7 C1orf198 RUFY1 SEC24C STEAP4 TNFRSF10B TTC19
Column: mmc3.xlsx-Gene_Overlap_Across_Studies-Unnamed_601

Genes (7): CBR3 DARS1 MED16 MYSM1 PHKB SEC63 SMARCA1
Column: mmc3.xlsx-Gene_Overlap_Across_Studies-Unnamed_602

Genes (7): ATF2 CHMP3 CPPED1 DLGAP4 MCM2 PGP RIC1
Column: mmc3.xlsx-Gene_Overlap_Across_Studies-Unnamed_603

Genes (7): COPS3 IRF3 NPDC1 PMVK SELENOI SRCIN1 TET3
Column: mmc3.xlsx-Gene_Overlap_Across_Studies-Unnamed_604

Genes (7): ADAM17 ARAP1 CNOT9 PSAP PTPRK RNMT RXRB
Column: mmc3.xlsx-Gene_Overlap_Across_Studies-Unnamed_605

Genes (7): CPSF1 EXOC6 GSR GYG2 LAP3 TSPAN3 VILL
Column: mmc3.xlsx-Gene_Overlap_Across_Studies-Unnamed_606

Genes (7): ANKRD28 CEACAM5 EFNB2 IARS2 RPS27L TRIM11 YWHAH
Column: mmc3.xlsx-Gene_Overlap_Across_Studies-Unnamed_607

Genes (7): CPNE3 DDX39B DDX46 FAM184A GLE1 PACRGL SDHAF4
Column: mmc3.xlsx-Gene_Overlap_Across_Studies-Unnamed_608

Genes (7): ABCB6 ARHGEF40 CERS4 NID1 PRAF2 TMEM120B ZC3HAV1
Column: mmc3.xlsx-Gene_Overlap_Across_Studies-Unnamed_609

Genes (7): AFG1L BAG6 COG8 NDRG2 PCNT RAB3GAP2 TFRC
Column: mmc3.xlsx-Gene_Overlap_Across_Studies-Unnamed_610

Genes (7): BRD7 CFL1 GGA2 HEBP1 MRPS28 PDK3 UCKL1
Column: mmc3.xlsx-Gene_Overlap_Across_Studies-Unnamed_611

Genes (7): B4GALT1 BAP1 CHDH DNAJC8 INTS10 PPP1CA SEMA4G
Column: mmc3.xlsx-Gene_Overlap_Across_Studies-Unnamed_612

Genes (7): ARMCX3 PCYT1A PEX3 PIAS3 RNF149 SNRK ZNF417
Column: mmc3.xlsx-Gene_Overlap_Across_Studies-Unnamed_613

Genes (7): DDX47 DHRS7B HLA-A IL1A MAP3K21 PIK3R2 RCN3
Column: mmc3.xlsx-Gene_Overlap_Across_Studies-Unnamed_614

Genes (7): MBTPS1 MDK MICU1 NDRG3 NDUFB9 PLEKHF1 TBC1D1
Column: mmc3.xlsx-Gene_Overlap_Across_Studies-Unnamed_615

Genes (7): CARNMT1 CSNK2B NAB1 RMP64 SAP130 SNU13 TEAD3
Column: mmc3.xlsx-Gene_Overlap_Across_Studies-Unnamed_616

Genes (7): ANXA11 CTNNAL1 ISCA2 LCP1 MCUB MEF2A SEC61A1
Column: mmc3.xlsx-Gene_Overlap_Across_Studies-Unnamed_617

Genes (7): BCAS3 CHAF1B PRAG1 PRSS23 SNF8 STX6 TSEN54
Column: mmc3.xlsx-Gene_Overlap_Across_Studies-Unnamed_618

Genes (7): FTH1 NEBL RAP2C RUVBL1 SCAPER SEPTIN10 SPAG7
Column: mmc3.xlsx-Gene_Overlap_Across_Studies-Unnamed_619

Genes (7): ASAP2 CRTC3 GZF1 MCU PLCD4 RCOR3 RNF126
Column: mmc3.xlsx-Gene_Overlap_Across_Studies-Unnamed_620

Genes (7): ADGRG6 CORO1B RAB9A RBM23 RTF2 UBQLN4 ZNF324
Column: mmc3.xlsx-Gene_Overlap_Across_Studies-Unnamed_621

Genes (7): APBB2 COX7A2 LRP6 MRPS11 ODF2L RPN1 SACK1B
Column: mmc3.xlsx-Gene_Overlap_Across_Studies-Unnamed_622

Genes (7): COL19A1 ELMO2 GNB4 KIFBP KIT P4HA1 TARS1
Column: mmc3.xlsx-Gene_Overlap_Across_Studies-Unnamed_623

Genes (7): EDEM2 FRYL GDF15 LSM8 POFUT1 RAB7A RBM20
Column: mmc3.xlsx-Gene_Overlap_Across_Studies-Unnamed_624

Genes (7): ACAD9 ARFIP2 GPC6 PISD SH3PXD2B TAB2 TMEM51
Column: mmc3.xlsx-Gene_Overlap_Across_Studies-Unnamed_625

Genes (7): LIPT2 PCMTD1 PLCH1 PPIL4 SLC2A3 TACSTD2 ZC3HAV1L
Column: mmc3.xlsx-Gene_Overlap_Across_Studies-Unnamed_626

Genes (7): BORCS5 ECD HSP90AA1 KATNA1 SLC27A3 TDRP WBP2
Column: mmc3.xlsx-Gene_Overlap_Across_Studies-Unnamed_627

Genes (7): AIP CTDSPL2 EEF1B2 ENTREP1 FNTA GNAQ PDE8A
Column: mmc3.xlsx-Gene_Overlap_Across_Studies-Unnamed_628

Genes (7): BOP1 FBP1 FBXO30 FOXO3 HSBP1 MUC1 TMEM131
Column: mmc3.xlsx-Gene_Overlap_Across_Studies-Unnamed_629

Genes (7): AKIRIN2 ANKRD39 BCKDHB CHML GATAD2A NECTIN4 PAK2
Column: mmc3.xlsx-Gene_Overlap_Across_Studies-Unnamed_630

Genes (7): ASNSD1 DDAH2 DENND3 LDHB RASA3 STARD3NL TMUB2
Column: mmc3.xlsx-Gene_Overlap_Across_Studies-Unnamed_631

Genes (7): BIVM DNAJC9 EIF2B1 JPT1 PROX1 PUS10 WARS1
Column: mmc3.xlsx-Gene_Overlap_Across_Studies-Unnamed_632

Genes (7): CFI DOCK9 MAN2B2 PPAN-P2RY11 PTBP2 TPBG USP7
Column: mmc3.xlsx-Gene_Overlap_Across_Studies-Unnamed_633

Genes (7): ABCC4 CLIC1 CMAS FKBP1B GNPDA2 KLHL22 PDAP1
Column: mmc3.xlsx-Gene_Overlap_Across_Studies-Unnamed_634

Genes (7): CHMP7 FAM76A GALNT5 HGH1 MYCBP2 PLPP2 SNX18
Column: mmc3.xlsx-Gene_Overlap_Across_Studies-Unnamed_635

Genes (7): C8orf82 EHBP1 GGA2 GSTP1 MAPK8 PLEKHO2 UCHL3
Column: mmc3.xlsx-Gene_Overlap_Across_Studies-Unnamed_636

Genes (7): ACYP2 CBR1 EXOSC9 MYL12B NDUFA5 NRDC RAB7A
Column: mmc3.xlsx-Gene_Overlap_Across_Studies-Unnamed_637

Genes (7): ACSS1 MAPRE2 MIB1 NHP2 PGM3 SH3BGRL3 SLCO4C1
Column: mmc3.xlsx-Gene_Overlap_Across_Studies-Unnamed_638

Genes (7): CCZ1 PMM2 RBBP4 RNF214 RPL37 WASF1 ZNF414
Column: mmc3.xlsx-Gene_Overlap_Across_Studies-Unnamed_639

Genes (7): DOCK4 ITGA6 NDUFV1 PHF11 POLR3K PTPRA ZFP2
Column: mmc3.xlsx-Gene_Overlap_Across_Studies-Unnamed_640

Genes (7): CHCHD1 COG1 DGUOK EPC2 MIGA2 MRPS31 YBX3
Column: mmc3.xlsx-Gene_Overlap_Across_Studies-Unnamed_641

Genes (7): CNNM4 GPRC5C RAB10 SLC39A6 STARD13 UNC93B1 VPS33B
Column: mmc3.xlsx-Gene_Overlap_Across_Studies-Unnamed_642

Genes (7): ANXA7 CIAO2B LRCH4 RDH14 REXO1 TAF4 YWHAE
Column: mmc3.xlsx-Gene_Overlap_Across_Studies-Unnamed_643

Genes (7): ALG1 COL4A1 MIEF1 NCBP2 RASL11A STAM2 TBCC
Column: mmc3.xlsx-Gene_Overlap_Across_Studies-Unnamed_644

Genes (7): CEP72 COL3A1 DRAP1 LDB1 MTMR6 RPS29 TMED9
Column: mmc3.xlsx-Gene_Overlap_Across_Studies-Unnamed_645

Genes (7): AGPAT2 DRG1 POP5 PPIL3 SEMA3C SPATA13 ZFAND2B
Column: mmc3.xlsx-Gene_Overlap_Across_Studies-Unnamed_646

Genes (7): ARNT COG1 HADHA MUL1 NSMCE3 PTPRF TMEM87A
Column: mmc3.xlsx-Gene_Overlap_Across_Studies-Unnamed_647

Genes (7): BRD8 DDX41 DIP2A IKZF2 KDM4B PLEKHO1 UFL1
Column: mmc3.xlsx-Gene_Overlap_Across_Studies-Unnamed_648

Genes (7): ATAD3B EIF4EBP1 HADHB NOL3 TLE3 ZMYM2 ZNF410
Column: mmc3.xlsx-Gene_Overlap_Across_Studies-Unnamed_649

Genes (7): CEP55 CYC1 EPS8L2 MYO1D PGRMC2 RNF5 TXNL1
Column: mmc3.xlsx-Gene_Overlap_Across_Studies-Unnamed_650

Genes (7): ALPK2 CCDC186 HPS1 MEX3A PDLIM7 PHLDA2 UTP25
Column: mmc3.xlsx-Gene_Overlap_Across_Studies-Unnamed_651

Genes (7): ANO6 ATR ISY1 MON1B PDGFD RAI1 RELCH
Column: mmc3.xlsx-Gene_Overlap_Across_Studies-Unnamed_652

Genes (7): BPIFA2 C1orf35 DBN1 LIMK1 NECTIN2 UROS VIPAS39
Column: mmc3.xlsx-Gene_Overlap_Across_Studies-Unnamed_653

Genes (7): ARMH3 CCDC43 CENPV CEP55 CTDP1 PPTC7 SASH1
Column: mmc3.xlsx-Gene_Overlap_Across_Studies-Unnamed_654

Genes (7): AK3 CSPP1 EED NUP42 PDPK1 USP54 WDR83
Column: mmc3.xlsx-Gene_Overlap_Across_Studies-Unnamed_655

Genes (7): ATF6B BTBD8 DPP7 GFAP LSM2 NME6 PTS
Column: mmc3.xlsx-Gene_Overlap_Across_Studies-Unnamed_656

Genes (7): CDC42EP1 CDK17 DNMBP LDAH MEAK7 NOXA1 RCL1
Column: mmc3.xlsx-Gene_Overlap_Across_Studies-Unnamed_657

Genes (7): CERS4 CNNM4 HDAC5 MELK MIA2 SNAP23 ST13
Column: mmc3.xlsx-Gene_Overlap_Across_Studies-Unnamed_658

Genes (7): CNBP LSG1 MRTFA OTUD4 PAIP1 RLIG1 SIRT6
Column: mmc3.xlsx-Gene_Overlap_Across_Studies-Unnamed_659

Genes (7): CCDC174 IBTK NDUFS8 RBM47 SPRYD7 TSLIG3B VAT1
Column: mmc3.xlsx-Gene_Overlap_Across_Studies-Unnamed_660

Genes (7): COPG1 MLX MTMR2 PCTP PPP1R13L PTK2B SCNN1A
Column: mmc3.xlsx-Gene_Overlap_Across_Studies-Unnamed_661

Genes (7): AK2 IQCB1 MAPK13 MSTO1 PLEC SFTPB STAT3
Column: mmc3.xlsx-Gene_Overlap_Across_Studies-Unnamed_662

Genes (7): CPVL CRYBG3 LMAN2 METAP1 NARS2 RAPGEF2 RNF6
Column: mmc3.xlsx-Gene_Overlap_Across_Studies-Unnamed_663

Genes (7): C5orf22 CAMK1D CXADR CYB561 DMWD MAML1 TMEM141
Column: mmc3.xlsx-Gene_Overlap_Across_Studies-Unnamed_664

Genes (7): BMP1 MALT1 NECAP2 PUF60 SKP2 VIL1 WWC2
Column: mmc3.xlsx-Gene_Overlap_Across_Studies-Unnamed_665

Genes (7): EXO1 KCTD10 OPA1 PEDS1 STARD10 STRN4 USP34
Column: mmc3.xlsx-Gene_Overlap_Across_Studies-Unnamed_666

Genes (7): AKAP5 DSG2 MYD88 NOPCHAP1 PRPS1 PSME3IP1 SCRIB
Column: mmc3.xlsx-Gene_Overlap_Across_Studies-Unnamed_667

Genes (7): ACAT1 ANKRD6 CCNB2 DARS2 ERMP1 RMND5A ZFYVE21
Column: mmc3.xlsx-Gene_Overlap_Across_Studies-Unnamed_668

Genes (7): BUB1B CCDC9 GTF2F1 HPRT1 KLF16 MTPN RCC1L
Column: mmc3.xlsx-Gene_Overlap_Across_Studies-Unnamed_669

Genes (7): FDX1 MTCH2 NSD2 RARS2 SEC24C SFTPA2 SREBF2
Column: mmc3.xlsx-Gene_Overlap_Across_Studies-Unnamed_670

Genes (7): AGRN ARPC2 BTN2A1 COMMD6 ISCU TFE3 YIF1A
Column: mmc3.xlsx-Gene_Overlap_Across_Studies-Unnamed_671

Genes (7): CASTOR2 CYTH2 MRPL39 PEBP1 SMN1 TRIM56 TRMT13
Column: mmc3.xlsx-Gene_Overlap_Across_Studies-Unnamed_672

Genes (7): BLZF1 COPS2 DBR1 DR1 GLYR1 SMAD5 SPHK2
Column: mmc3.xlsx-Gene_Overlap_Across_Studies-Unnamed_673

Genes (7): ANGPTL6 CAP2 CASP2 CDC6 CENPC GFUS TRMT61B
Column: mmc3.xlsx-Gene_Overlap_Across_Studies-Unnamed_674

Genes (7): CCS HLA-DPB1 NELFE NGRN PPFIA3 TRMT2A YJU2B
Column: mmc3.xlsx-Gene_Overlap_Across_Studies-Unnamed_675

Genes (7): CAMK2G ETFDH FOCAD GRB7 LYRM4 TERF2 UCK1
Column: mmc3.xlsx-Gene_Overlap_Across_Studies-Unnamed_676

Genes (7): BMAL1 ERN1 FANCA MED24 PCDH9 TNS1 TOM1L2
Column: mmc3.xlsx-Gene_Overlap_Across_Studies-Unnamed_677

Genes (7): CD81 LMTK2 LPL PSMD10 SFN SPIRE2 TMCO6
Column: mmc3.xlsx-Gene_Overlap_Across_Studies-Unnamed_678

Genes (7): CMC1 CNOT7 EEF1D ESD GIT2 JRKL NEXN
Column: mmc3.xlsx-Gene_Overlap_Across_Studies-Unnamed_679

Genes (7): FDX2 PSMG1 RINT1 RPL38 SIK3 SMYD2 VCL
Column: mmc3.xlsx-Gene_Overlap_Across_Studies-Unnamed_680

Genes (7): FAT1 FBXL20 PPP6R3 PRPF3 SARDH TMCO1 TPD52
Column: mmc3.xlsx-Gene_Overlap_Across_Studies-Unnamed_681

Genes (7): AP3M1 FBXO7 HOMER2 MLH1 PRKCQ SNX14 USF1
Column: mmc3.xlsx-Gene_Overlap_Across_Studies-Unnamed_682

Genes (7): ADK C1orf50 COPA ERAP1 ISOC1 RBIS SHB
Column: mmc3.xlsx-Gene_Overlap_Across_Studies-Unnamed_683

Genes (7): APP C2CD2L CAV2 MORC3 MTHFR PPL TELO2
Column: mmc3.xlsx-Gene_Overlap_Across_Studies-Unnamed_684

Genes (7): ARHGEF12 C19orf47 CBLL1 DCAF1 ELAC2 INTS1 MAZ
Column: mmc3.xlsx-Gene_Overlap_Across_Studies-Unnamed_685

Genes (7): ANKRD13A CYB5R1 GGA1 IFI16 MRPL21 NUCB1 SLX4
Column: mmc3.xlsx-Gene_Overlap_Across_Studies-Unnamed_686

Genes (7): CHP1 EXOC5 FAM117A GSDMD HMGCS1 PFKFB4 ZNF608
Column: mmc3.xlsx-Gene_Overlap_Across_Studies-Unnamed_687

Genes (7): CSNK1E CUEDC2 MAL2 MSANTD2 NUP205 RAD23A SLC25A29
Column: mmc3.xlsx-Gene_Overlap_Across_Studies-Unnamed_688

Genes (7): CHTF18 CSNK1G3 IGSF8 MRPL14 PRPS1 SLC27A4 VRK3
Column: mmc3.xlsx-Gene_Overlap_Across_Studies-Unnamed_689

Genes (7): ADGRG2 HIF1AN NCBP3 RNF213 RPS6KA5 UEVLD XRCC5
Column: mmc3.xlsx-Gene_Overlap_Across_Studies-Unnamed_690

Genes (6): BAP1 EI24 LPP NFKB1 SFXN5 TRUB2
Column: mmc3.xlsx-Gene_Overlap_Across_Studies-Unnamed_691

Genes (7): CTTNBP2NL MLH1 NT5C POMT1 RHBDF1 TEPSIN VDAC2
Column: mmc3.xlsx-Gene_Overlap_Across_Studies-Unnamed_692

Genes (7): BCAR1 CIT CPAP MSRB2 PCIF1 RAB15 SCCPDH
Column: mmc3.xlsx-Gene_Overlap_Across_Studies-Unnamed_693

Genes (7): APTX CHSY3 FN1 KIF4A MCTP2 MSI1 RBM33
Column: mmc3.xlsx-Gene_Overlap_Across_Studies-Unnamed_694

Genes (6): ALG12 CCT8 JUP ST6GALNAC1 TBK1 TRIM22
Column: mmc3.xlsx-Gene_Overlap_Across_Studies-Unnamed_695

Genes (7): CALD1 METTL14 NOC4L PKD2 PWWP2A RNF34 RPL26L1
Column: mmc3.xlsx-Gene_Overlap_Across_Studies-Unnamed_696

Genes (7): CADPS2 COL8A1 DNAJA3 DNAJC25 GYS1 TRIML2 VPS26B
Column: mmc3.xlsx-Gene_Overlap_Across_Studies-Unnamed_697

Genes (7): COA5 DDX55 DOCK6 GLTP KCTD15 MRPS25 PPP1R2
Column: mmc3.xlsx-Gene_Overlap_Across_Studies-Unnamed_698

Genes (7): AAAS ATP6AP1 CHURC1 ERCC8 PES1 PYGO2 RAB33B
Column: mmc3.xlsx-Gene_Overlap_Across_Studies-Unnamed_699

Genes (7): CTDSPL HNRNPU LYPLA1 RAB27A TMCC1 TRIP4 ULK1
Column: mmc3.xlsx-Gene_Overlap_Across_Studies-Unnamed_700

Genes (7): ARHGAP11A EP400 GNA11 INTS11 KDM4A RFC4 TDRD7
Column: mmc3.xlsx-Gene_Overlap_Across_Studies-Unnamed_701

Genes (7): CHTOP HID1 MCM3AP PHKA2 PRMT6 SYNPO2 THEM6
Column: mmc3.xlsx-Gene_Overlap_Across_Studies-Unnamed_702

Genes (7): AGPAT3 CHMP6 EIF4A2 GTF2A1 RBM8A STON2 ZNF350
Column: mmc3.xlsx-Gene_Overlap_Across_Studies-Unnamed_703

Genes (7): HSCB HSPBP1 LYN RAB11B SSNA1 STBD1 TRIP10
Column: mmc3.xlsx-Gene_Overlap_Across_Studies-Unnamed_704

Genes (7): COMMD7 IGFL2 PSIP1 SPRED1 TSLIG3A ZNF444 ZNF486
Column: mmc3.xlsx-Gene_Overlap_Across_Studies-Unnamed_705

Genes (7): ASPSCR1 MROH1 NASP NUB1 RPS24 THSD4 TRIM33
Column: mmc3.xlsx-Gene_Overlap_Across_Studies-Unnamed_706

Genes (7): CPM GTSE1 MZT1 PPFIA1 SUCLG2 UBE2Q1 ZSCAN18
Column: mmc3.xlsx-Gene_Overlap_Across_Studies-Unnamed_707

Genes (7): FAF2 MAK16 MTRFR NDUFAF7 SMN2 STRIP1 ZDHHC13
Column: mmc3.xlsx-Gene_Overlap_Across_Studies-Unnamed_708

Genes (7): CLTB CRNKL1 PLGRKT URGCP WDR33 WDR47 ZNF2
Column: mmc3.xlsx-Gene_Overlap_Across_Studies-Unnamed_709

Genes (7): AKR1B1 BAZ2B CLCC1 GLCE MB21D2 RPP38 UBN2
Column: mmc3.xlsx-Gene_Overlap_Across_Studies-Unnamed_710

Genes (7): CTTN DHX34 MRPL58 NOP9 OIP5 RNPC3 YARS2
Column: mmc3.xlsx-Gene_Overlap_Across_Studies-Unnamed_711

Genes (6): AS3MT C2CD2 CRIP1 IDS QRSL1 ZNF644
Column: mmc3.xlsx-Gene_Overlap_Across_Studies-Unnamed_712

Genes (7): CLASP2 H1-0 PKN2 PLAA RAD23A TMED3 ZNF317
Column: mmc3.xlsx-Gene_Overlap_Across_Studies-Unnamed_713

Genes (7): ALDOC BCL10 COMMD4 CRIP2 SMNDC1 SPRYD4 UBP1
Column: mmc3.xlsx-Gene_Overlap_Across_Studies-Unnamed_714

Genes (7): ANXA11 DCAF7 GOLGA5 LRIG2 OVCA2 PPAN SYDE2
Column: mmc3.xlsx-Gene_Overlap_Across_Studies-Unnamed_715

Genes (7): C5orf15 CYBC1 HIRA LRCH1 MTA1 NIFK PRKACB
Column: mmc3.xlsx-Gene_Overlap_Across_Studies-Unnamed_716

Genes (7): ABCD1 ADGRL2 MPLKIP MPV17 PDIA3 SS18 ZNF598
Column: mmc3.xlsx-Gene_Overlap_Across_Studies-Unnamed_717

Genes (7): CHMP4A DHCR7 FAM168B NKAP RABEPK ZDHHC8 ZZZ3
Column: mmc3.xlsx-Gene_Overlap_Across_Studies-Unnamed_718

Genes (7): CRTAP DENND1A NR1H2 OSGEPL1 PAK1IP1 PRKAA2 WBP4
Column: mmc3.xlsx-Gene_Overlap_Across_Studies-Unnamed_719

Genes (7): COG6 LAS1L ORC1 PYCR3 TCF12 TMEM43 WIF1
Column: mmc3.xlsx-Gene_Overlap_Across_Studies-Unnamed_720

Genes (7): ATP2B3 CC2D1B PER2 PTGES3 TMEM214 TOMM7 VAMP7
Column: mmc3.xlsx-Gene_Overlap_Across_Studies-Unnamed_721

Genes (7): CDC20 CHCHD4 CNNM2 CXorf38 SHPRH TPRN WDR45
Column: mmc3.xlsx-Gene_Overlap_Across_Studies-Unnamed_722

Genes (7): BAIAP2L2 CDAN1 ESAM EXOC4 GLIPR2 HIVEP3 ITPRID2
Column: mmc3.xlsx-Gene_Overlap_Across_Studies-Unnamed_723

Genes (7): ASF1A CD47 COQ8B DNAJB6 PNMT THOC3 UTP11
Column: mmc3.xlsx-Gene_Overlap_Across_Studies-Unnamed_724

Genes (7): CCNE1 COG3 FRAS1 GNL2 NDUFA12 SF3A1 TOMM22
Column: mmc3.xlsx-Gene_Overlap_Across_Studies-Unnamed_725

Genes (7): ARMCX2 BLOC1S1 CLCN2 NUP210 SAR1A SUGP2 SYNC
Column: mmc3.xlsx-Gene_Overlap_Across_Studies-Unnamed_726

Genes (7): INPP5F LTN1 PLD2 POLE PTPRU RBBP9 SFXN1
Column: mmc3.xlsx-Gene_Overlap_Across_Studies-Unnamed_727

Genes (7): ARHGAP12 ARID1A HYPK MNMIP1 SLC1A5 TMEM135 VPS72
Column: mmc3.xlsx-Gene_Overlap_Across_Studies-Unnamed_728

Genes (6): M6PR NDUFB5 PIGU SH2D5 TANK TMEM63B
Column: mmc3.xlsx-Gene_Overlap_Across_Studies-Unnamed_729

Genes (7): AKR7L GHITM GYG1 HASPIN PDE4DIP SUCLG1 XYLT2
Column: mmc3.xlsx-Gene_Overlap_Across_Studies-Unnamed_730

Genes (7): CROCC FH IFI30 KCMF1 MTFP1 SLC22A31 TANK
Column: mmc3.xlsx-Gene_Overlap_Across_Studies-Unnamed_731

Genes (7): DYNC1LI1 FBXO42 INTS9 KTI12 MFSD8 SGPL1 TPM2
Column: mmc3.xlsx-Gene_Overlap_Across_Studies-Unnamed_732

Genes (7): DDI2 FYTTD1 JTB RING1 ROBO1 UPF2 ZFHX3
Column: mmc3.xlsx-Gene_Overlap_Across_Studies-Unnamed_733

Genes (7): BNIP1 CRTC2 DVL2 MIIP PCNX3 RMC1 WDR48
Column: mmc3.xlsx-Gene_Overlap_Across_Studies-Unnamed_734

Genes (7): ERRFI1 MISP3 OSTM1 PAK1IP1 SLC35E1 TAF6 WDR46
Column: mmc3.xlsx-Gene_Overlap_Across_Studies-Unnamed_735

Genes (7): C1orf174 CALML5 NAP1L4 PDGFC SNX24 TOR4A UBE2L3
Column: mmc3.xlsx-Gene_Overlap_Across_Studies-Unnamed_736

Genes (7): ASPH ERGIC1 FASTKD3 MYO15B NADK RINL SBNO1
Column: mmc3.xlsx-Gene_Overlap_Across_Studies-Unnamed_737

Genes (7): ARFIP2 CDK11A DDR1 ENY2 FBXO34 PFDN6 ZC3H7B
Column: mmc3.xlsx-Gene_Overlap_Across_Studies-Unnamed_738

Genes (7): EPS15 ING2 MIB2 PREB PSMA1 RIOK3 ZSCAN30
Column: mmc3.xlsx-Gene_Overlap_Across_Studies-Unnamed_739

Genes (7): ADIPOR2 ARRB2 CUTA DIAPH2 H2AX POMGNT2 RPP30
Column: mmc3.xlsx-Gene_Overlap_Across_Studies-Unnamed_740

Genes (7): B2M GALNT6 SAR1B SEMG1 SNRPE TENT5B ZNF830
Column: mmc3.xlsx-Gene_Overlap_Across_Studies-Unnamed_741

Genes (7): CDC42SE1 CHMP5 GPD1L RPUSD2 SDHAF3 SEMA3A TNC
Column: mmc3.xlsx-Gene_Overlap_Across_Studies-Unnamed_742

Genes (7): CCDC32 ENPP4 KHSRP MUS81 SLU7 TMEM126A WAPL
Column: mmc3.xlsx-Gene_Overlap_Across_Studies-Unnamed_743

Genes (7): COL12A1 DDI2 PDHA2 SLX9 STT3B TRIM38 ZNF292
Column: mmc3.xlsx-Gene_Overlap_Across_Studies-Unnamed_744

Genes (7): H2BC18 MED9 NIPSNAP1 POLG SDHA TMEM126B WASHC2C
Column: mmc3.xlsx-Gene_Overlap_Across_Studies-Unnamed_745

Genes (7): H2AC18 MTCL2 NAXD PLXNC1 PTPN9 THOC5 UXT
Column: mmc3.xlsx-Gene_Overlap_Across_Studies-Unnamed_746

Genes (7): H3C15 MAN1B1 MSANTD3 MYPOP NPM1 TDRKH UQCR10
Column: mmc3.xlsx-Gene_Overlap_Across_Studies-Unnamed_747

Genes (7): CAD CDC42BPA KLF5 MAEL RANBP10 SKIC3 WHAMM
Column: mmc3.xlsx-Gene_Overlap_Across_Studies-Unnamed_748

Genes (7): CAMK1 CLPP DDAH1 LCE3E RAB22A RBBP8 ZNF250
Column: mmc3.xlsx-Gene_Overlap_Across_Studies-Unnamed_749

Genes (7): BORCS8 ENPP3 LCE3D PRORP SLC4A7 TLE4 VPS8
Column: mmc3.xlsx-Gene_Overlap_Across_Studies-Unnamed_750

Genes (7): AKT1 CASP8AP2 REXO4 RWDD4 TAPT1 VPS54 ZNF22
Column: mmc3.xlsx-Gene_Overlap_Across_Studies-Unnamed_751

Genes (7): GLT8D1 GOLGA5 GPRC5A INF2 MIA2 SLC18A3 ZNF655
Column: mmc3.xlsx-Gene_Overlap_Across_Studies-Unnamed_752

Genes (7): ATAD1 C2CD4C CDC25B DNAJC28 LRRC8D SNX21 TOP2B
Column: mmc3.xlsx-Gene_Overlap_Across_Studies-Unnamed_753

Genes (7): ERGIC2 GLUD1 HMGN3 KIF20B KLHL11 PRKACG ZNF768
Column: mmc3.xlsx-Gene_Overlap_Across_Studies-Unnamed_754

Genes (7): AP1B1 BRIX1 DHTKD1 KBTBD11 NBEA PBX1 ZNF621
Column: mmc3.xlsx-Gene_Overlap_Across_Studies-Unnamed_755

Genes (7): AGA CDKN1C DEPTOR FLRT3 LIN9 NSUN5 RPL15
Column: mmc3.xlsx-Gene_Overlap_Across_Studies-Unnamed_756

Genes (6): FAM110A HMGA1 R3HDM2 UBE2R2 VILL WASL
Column: mmc3.xlsx-Gene_Overlap_Across_Studies-Unnamed_757

Genes (7): MACROH2A2 MRS2 MTHFSD OSBPL2 RANBP3 RPL11 SURF6
Column: mmc3.xlsx-Gene_Overlap_Across_Studies-Unnamed_758

Genes (7): AKR7A2 HIVEP2 MAF MICAL2 MRPL23 PHETA1 SSBP3
Column: mmc3.xlsx-Gene_Overlap_Across_Studies-Unnamed_759

Genes (7): CCDC50 CDK8 DENND10 FAM177A1 GART H1-5 MEAF6
Column: mmc3.xlsx-Gene_Overlap_Across_Studies-Unnamed_760

Genes (6): ERBB2 EWSR1 GALNT4 H2BC11 ITGB4 USP1
Column: mmc3.xlsx-Gene_Overlap_Across_Studies-Unnamed_761

Genes (7): ACO1 ADAT2 FAM168A H1-3 NFRKB XTBD1 ZFP82
Column: mmc3.xlsx-Gene_Overlap_Across_Studies-Unnamed_762

Genes (7): APPL1 CRABP2 ECSIT H1-4 PIK3IP1 PLXNC1 SNRPC
Column: mmc3.xlsx-Gene_Overlap_Across_Studies-Unnamed_763

Genes (7): GM2A H1-2 MORC3 PARS2 PTPN2 RAB5A STXBP2
Column: mmc3.xlsx-Gene_Overlap_Across_Studies-Unnamed_764

Genes (6): CLDN12 HAGH MRPL35 NDRG1 SLC25A51 SOAT1
Column: mmc3.xlsx-Gene_Overlap_Across_Studies-Unnamed_765

Genes (7): DUS3L GPN1 MAEA NT5DC2 RABAC1 TMEM230 ZNHIT2
Column: mmc3.xlsx-Gene_Overlap_Across_Studies-Unnamed_766

Genes (7): CERS6 DHDDS FKBP14 H4C1 LANCL1 PLA2G4A XPOT
Column: mmc3.xlsx-Gene_Overlap_Across_Studies-Unnamed_767

Paper: PMC7674017 (part 5 of 6)
